Source: Rummagene, which extracts columns of genes from supplementary tables. Genes are given as human symbols even where the study used another organism, and not in the table's order.

Genes (17): CLDN18, CDH1, CEACAM5, CA12, APOBEC3B, CDH17, CEACAM6, CLU, CHI3L1, C7, ASPN, ACTG2, APOD, CHGA, AZGP1, AGR2, ATP1B1
Column: Table1.DOCX-0-ACPP
Caption: Click here for additional data file

Genes (17): GJA1, HBB, GPX3, GREM1, ESR1, ID4, GCG, DLK1, FABP4, EPCAM, GPM6B, GATA3, CXCL14, GFAP, IGFBP2, CYP17A1, FABP1
Column: Table1.DOCX-0-COL11A1
Caption: Click here for additional data file

Genes (17): MGP, KLK3, LGALS4, KRT20, ISL1, KRT13, KRT14, LUM, MMP1, MSMB, NKX3-1, KRT15, KRT19, KLK2, MMP3, MMP12, JCHAIN
Column: Table1.DOCX-0-IGFBP7
Caption: Click here for additional data file

Genes (17): PCDH7, S100A2, POSTN, RPS4Y1, RPS11, S100P, SCGB2A2, PTN, PTGDS, NPY1R, PLA2G2A, PRRX1, PI15, PCP4, PEG3, S100A8, PIGR
Column: Table1.DOCX-0-NPTX2
Caption: Click here for additional data file

Genes (16): SULT2A1, SFRP1, SLC3A1, SFTPB, TM4SF4, SERPINB3, TACSTD2, TYRP1, TH, TG, VEGFA, SFN, TSPAN8, SST, SPP1, SPINK1
Column: Table1.DOCX-0-SERPINA3
Caption: Click here for additional data file

Paper: PMC9894331
